Source: Rummagene, which extracts columns of genes from supplementary tables. Genes are given as human symbols even where the study used another organism, and not in the table's order.

Genes (2483): CNOT8 AP2A2 SMDT1 RC3H1 S100A11 C4B KDM5A PXYLP1 ATP8B4 VPS26A CHCHD1 S100A9 EIF3I MAF1 DLG2 ZNF407 VTI1B IDI1 BCAP29 EIF1AX UGT1A1 YPEL3 MSL2 CRLF3 MYL6 CPVL PID1 RWDD1 OST4 SKI TRMT112 SLC38A10 ELMO1 PMF1 BRK1 ZZZ3 SPCS1 STK16 ATRX HTR7 CREBBP ALOX5AP RPS6KA5 LRRFIP2 CCDC28B SLC28A3 RPUSD4 MAML3 SNU13 HS3ST3A1 MPEG1 NCKAP5 ASAP1 BZW2 TNRC18 RPL12 TBC1D2B EEF1A1 SLC9A9 NUPR1 MAP2K2 PDS5A SAP30 PDAP1 MTR IQSEC1 NEDD8 GUK1 DRAM1 MDP1 ZBTB16 HM13 RBX1 PLD1 MED10 LRRK2 ATG4C AP2S1 PCMTD2 DOCK4 SF3B1 CARD19 NQO2 NDUFV1 PLA2G7 TVP23B OGFRL1 SDHD SERPINB10 RETN SSR4 GFER TNFSF8 PLXNB2 HSF2BP WDFY2 ARHGAP25 HMBS RFX2 PTMA SBF2 MRPL10 STX11 MAN1C1 CDIPT DBI FBXW7 ABHD1 TMEM18 ISCU ETFB PITPNA ATP6V0C ARL6IP5 NOD1 ITPKB NAPA TRIM13 XDH SCAMP1 IL2RG CLASP1 PTPMT1 MPV17L2 SDF2L1 FILIP1L NMT1 NRDC SLC25A13 PRPSAP1 RP2 RABEPK LMBRD1 HIF1A GHITM ALKBH7 ATP6AP2 CNN2 SELENOS VPS13D DHX38 FNBP1 ARAP1 SLC25A3 TIAM1 VCP GDA RAB32 PSMB7 EPN1 EBAG9 ATP6V1G1 BCL6 TRAPPC3 SLC48A1 STARD3 LFNG ZCCHC7 R3HDM1 SCAPER SP110 TUBA4A RBM5 PSTPIP2 SOD1 GBP7 MED13L MTCH1 STX8 NFKB2 MRFAP1 DENND1B CLK1 FDFT1 DGKH RER1 ITM2C B3GNT2 PIK3CD TET3 SDHAF2 SMURF1 ARID1B IBSP TGFBI RPS9 RAD50 RANBP9 DDX23 FUCA2 GATC DUSP12 LAMTOR2 EMC4 SF1 DUSP6 H2AC21 SH3GLB1 MMP27 ALCAM RB1 TBC1D1 GPR146 ANO10 CDK12 ABHD5 EIF3F ATP6V0A1 INSIG1 TMEM107 TMPRSS9 GSTP1 CCDC88C S100A8 PAN3 HINT1 LAPTM4A GRK6 C2CD5 CALCRL RABGAP1 LBR GTF2A2 RNF213 MRPL18 MT-ND1 GABARAPL2 ZNF451 NUDT14 JAK1 MSH3 AKIP1 GRINA CD40 PNISR NMI ABHD13 DEGS1 PTPN1 SLC4A7 TRAPPC6B OGFR ROGDI GPBP1 IER3IP1 TNKS RAP1GDS1 DIS3L2 RCN2 TSC22D2 GMFG ANKRD17 PTPRJ ARHGEF18 GNA15 TMEM134 PHF5A TCF20 MDH1 AP2B1 MCM9 RNF38 MRPL12 PIGF STX7 SS18L2 PGPEP1 GOT2 DDX5 LAMTOR4 OSBPL9 C12orf57 RHOG TBC1D22A CX3CR1 UBR3 RTP4 ANKS1A PSTPIP1 SSH2 INTS6 ATP5PF EYA3 TGOLN2 WAS C1orf162 SOAT1 F13A1 TTC7B CACNA1C RARA CERS6 DCTN5 ATAD2B RSBN1L IRF7 POP5 NDUFS8 ASXL2 FANCL BRD1 MRPL53 MIF LAMTOR1 ANXA3 DOCK10 NAA10 SHB SNX17 GBP2 VPS37B PEPD MID1IP1 CDV3 GTF3A HERC4 NDUFB10 CLEC5A FAM111A DOK3 ORMDL2 RANBP1 VAMP8 LEPROTL1 RAB11FIP4 RPN1 H2AZ2 ANKRD44 ARHGAP30 RPL22 ZNF292 CCND3 SKAP2 SNRNP27 CISD2 NT5C3A PPIF DYNLRB1 SNX18 METAP2 CDK14 AOAH TMED2 RAB3GAP1 NCOA1 DCTN4 PSMB8 SLFN5 PTK2B PSME1 CAPN7 ISY1 TUT4 CELF1 PPP1R12A TLK1 CTNND1 SEC11C LST1 EPB41L2 MAP4K5 RPL3 ESD CRAMP1 DPAGT1 TMEM160 SH3BGRL UGCG DHRS4 DNAJC8 PFDN4 AACS STK3 MRPS21 CDKN2D HPS3 CHM PML MAP3K8 AUH TFE3 CDK8 MRPL33 KDM3B NDUFA1 PRR13 MLLT3 P4HB RGS10 BNIP3L RASSF3 CPM MEA1 OLA1 PLEKHA5 EDF1 MAPRE2 CCDC91 PLA2G12A NME1-NME2 TRAF3IP3 FLOT1 PITPNC1 NRBP1 PDCD10 FOSB CCT4 MRPS24 NAPSA AIMP2 SUSD6 N4BP1 MB21D2 PIK3C2A MED8 NTPCR PHKB USE1 THTPA FNIP1 SRP9 REEP5 SPEN CD48 HYOU1 SEC63 TMEM60 GPATCH2L EEF1D DDX10 RAE1 MRPS14 ANAPC15 PRPS2 NDFIP2 TOMM22 TM6SF1 MAP1LC3A ACOD1 FPR1 LITAF ATP6V1E1 SSNA1 LILRA5 LAMA4 SREBF2 RGS19 NCF2 CTSC INPP4A RBM39 M6PR GPR141 PSENEN TIMM17B RTN4 TOP2B P2RY6 H3C13 NCOR1 SCAF8 DHRS3 EPS15 TGS1 MEGF9 ZNHIT1 TSR3 TGFBR2 ZC3H15 PMPCA R3HCC1L FTL MRPS34 SNAP23 ERP29 SLC39A8 NT5C3B DIAPH2 NEDD4L TMED3 KDELR2 POLR2M UGP2 HSDL2 NCEH1 TRPC4AP APBB1IP SAE1 APP CCDC112 SERBP1 ILK KANSL1L GALNT7 CMAS NUDC KLHL2 MARCHF1 INPP5A EIF3L NHSL2 LSP1 TMCC1 DAPP1 DDI2 HEXA TMEM131L MRPL47 UBXN1 ABTB2 FYCO1 MCM7 CD63 ITGA6 PRKCA MTSS1 ITGAV YIF1A ANXA1 TSSC4 EIF4A3 FMN1 NFKBIZ BORCS8 MEF2C GMDS AGTRAP EIF2AK4 SAMTOR CKS1B COX5B CNOT2 LRRFIP1 ATG3 RSF1 UNC119 LSM10 CIB1 NEK6 IPCEF1 ZC3H7A DENND4B BIRC6 PHF8 SEM1 ITGAL UGGT1 RNF123 ADRA1A TNRC6A IFT25 FYB1 APEX1 CPNE8 HS2ST1 AP1M1 COMMD3 ARB2A CALR OSBPL11 RASSF4 SRPRB PPP1R10 FDPS KPNA3 MIIP ECM1 MNDA CCR5 RBM17 LARP7 SLCO3A1 NUP107 SPHK1 DNAJC7 SPCS3 MRRF BTF3 CERS2 BTBD9 CRELD2 WDR1 ANXA11 MRPL49 ARPC1B MRPL23 DPYSL2 THBS3 SYNE3 S100A13 NEDD4 RAB5C ITPR1 GNPTAB SLC43A2 TNFAIP3 ZMPSTE24 JMJD1C SERPINB1 TCF7L2 SORT1 RNASET2 CUTA MRPL11 ETFA NDUFA7 MSN CHSY3 NRG1 CNOT11 GDI2 H3C1 VPS13A ATP11B ABHD11 PDCD6 STOM STXBP3 DOCK5 MKKS GRK3 NDUFB8 SFT2D1 ARHGAP10 ABHD17A GADD45G SYF2 EIF1B SLAMF6 DDHD2 RBM43 LGALS3BP PPP2R5C POLR2D AP3B1 ETS2 SLC3A1 ADAM15 SNX3 CDK17 HSD17B12 SLC16A3 DNAJC3 RBPJ HNRNPD PRKCSH MT-ATP6 EVI2A ADIPOR1 USP15 TFIP11 ST3GAL4 NIT1 RAPGEF6 AKAP10 NEBL CHN2 MPDU1 EIF4EBP1 DPP10 RAB13 SIK2 PELI2 RPA3 TBC1D14 SOCS3 ADAM9 NDUFB3 SPG21 DCTN3 CLASP2 RBPMS PRNP NDST1 RNPS1 PRPF31 MYRIP ARC CMTM7 HYCC1 PIP4K2C FKBP5 NRBF2 MT-CO1 HDLBP PCTP CHCHD2 SLC1A5 TNRC6B RNF114 ULK2 EPHA6 ITGB1BP1 EMC2 NR1H2 NDUFA3 EXOSC3 YWHAZ POLR1D NTAN1 NCALD PLA2R1 RCAN1 NDUFA10 BCL2L15 MSMO1 TBXAS1 RIN2 UBASH3B IRF2 TAOK1 UBAC2 DNAJB11 NLRC5 MRPL20 CKB RAB4B FH TMEM154 UTRN TLE3 ATP2B1 NKTR KMT2A ARHGEF3 PLD4 DPM1 NFE2L2 CPLANE1 ISG15 SH3BGRL3 ARPC1A FBXL5 ARHGEF7 AFG2A FUNDC1 MPHOSPH10 TNFRSF1A PSMD7 DPY30 GPR65 GSN TKT UBE2S NDUFA8 PPP4C HK3 DAP IFI44 ARID4B CASP6 ACADL SEC61G RAPGEF2 MXD1 MAP2K3 S100A4 DHX16 MAGOH RNH1 MTHFD2 EIF4E3 PSMG2 GPX1 XRCC1 THG1L IFIT3 COG5 EIF6 FBXW11 LY86 RPL6 RTN3 NFAM1 NR3C2 WDPCP TFEC RFTN1 VTI1A POLG2 LIMS1 SRI PGK1 PAPOLA SYT3 ITM2B FKBP4 UBR5 GK CMC2 ARL4A THOC7 GIGYF2 DCTN2 NXPE1 SYCP2 PFKFB3 SOCS1 RAC1 BAD PPP2CA NR4A2 TRIO ST3GAL3 IL18RAP SSR2 ABCE1 RPS19 HEBP1 AURKAIP1 NME3 CMC1 MVD DNAJC30 PDE8A KDM6A HSP90B1 SQLE TAOK3 AIP VDAC3 TSPAN13 MRPL16 CLCN5 TCP11L2 CHMP1A DPH3 SRRM1 TMEM129 TRAPPC5 ZFX BCLAF1 RSRC1 SUPT6H GP6 EIF4E2 MDFIC CD226 MAP1LC3B BLOC1S3 ITPK1 MRPS17 ISCA2 VPS25 SMIM20 CLIC1 FMR1 DR1 MBOAT7 PTAFR PSMC6 KIF1C LRRC28 RAP1B GADD45GIP1 MBD2 RPL35 EIF2AK2 CCT2 SORL1 TSN RPS13 CASS4 CARD14 F5 SLC8A1 CTSZ KIF13A PHACTR2 GADD45A RPS27A EHMT1 DAD1 SH3PXD2A GRAMD4 AVPI1 ABCA6 TMEM165 CACNB2 DPYD PSME4 RPS11 EIF3E PLSCR4 CDS2 KLF3 PPP6R3 DENND4C FGD4 ZNF710 UQCRB CFAP161 ALDH2 CD68 GNB4 SCAND1 PSMA6 S100A6 MGST3 ITCH KDM7A UPF2 ENPP6 THOP1 DNAJC1 NDUFB11 TMEM208 ANXA4 UQCRQ SPPL3 GNAS ERH PELI1 KCNQ1 IL15RA SDSL RPL10A FAR1 CSNK2B APOL6 LYN TRIM39 PSMB1 OTUB1 HMGB2 CD274 NME8 CCNB2 SART1 HK2 RGS18 COMMD8 ABT1 TSPAN5 GPR68 RFK PLEKHF2 DNAJA2 RAP1GAP2 PLOD2 AKT1 PLP2 UNC93B1 CREB3 SETD2 SPECC1 CENPE SRSF7 MYO7A MOV10 CR1 ACACA KDELR1 RALGPS1 HMOX1 MT-ND4 GSDMD ZNF606 FAM89B PFDN5 NIPBL TAF9 CCT3 ANP32A MAPKAPK3 DENND6A FILIP1 P2RY2 TAGLN2 TWF2 NPEPL1 LSM2 MITF GFRA2 F2RL2 PON2 WASL MKNK1 HOPX CBFB RPL26 ARF5 SH3GL1 NFKBIB SNX10 EEF1B2 LY96 GPR183 TMEM147 ARID2 KCNMB4 SFPQ NPM3 TXNDC15 CSK GTF2H5 SEC24B RNASE6 TSPO STEAP4 SLC16A10 ARPC5 PPP3CC HSD17B4 SUPT3H IL6R INPP5F ATP11A KCMF1 TPK1 NDUFA12 UBE2I SLC25A4 CDK13 PDSS1 TXNIP LSM6 CD300LB RNASEK SMG6 CBFA2T3 TFB1M CTSH ACAT1 IKBKG TAF10 CHI3L1 PURB CREB5 NT5C PGM2 BRI3 DDX39A STAG1 FHIT TRAF3 SMAD9 C22orf39 TMSB4X PIGZ YARS2 ANO3 MFSD12 GLS MALT1 SNX27 SNRPD2 CD300A CDC42 SLC4A5 ATP6V0D1 MRPS18B TRIP11 NACA STXBP6 FOXO3 PXN ZDHHC4 RASA3 NCOA4 IFT20 RAPGEF1 ATP6AP1 EMP3 SELPLG EZH1 HCFC1R1 SF3B6 TLR6 USP34 ZFAND2A PPM1L BACH1 TRAPPC2L PNRC1 FAM32A GPD2 RAB8B MANF SDHA RERE FOXK2 RPL27 CEP128 PPIH NRP1 VRK2 RGCC DTD2 TXNL4A VAV3 TIMM17A TRAPPC4 NFKBIA RPS18 UBXN7 TXNRD2 GLTP ABI3 DUSP10 DNAJC13 DNM3 CYBA LRRC8C RASSF5 CPED1 MT-ND2 NUMB AMBRA1 TXN2 ELOVL1 AHCTF1 TMED7 NDUFB5 ZPR1 PGD CORO1B MT-ND3 NRN1 RBBP7 SREK1 MTX2 ELANE IPPK TM2D2 CTSK MVP IRF8 THEMIS2 COMT STXBP5 RPS23 G6PD PLAAT3 CDKN3 ARHGDIA JAK2 MORF4L2 PNP SNRPA ATXN10 HDDC3 TRIM46 USP37 ARL6IP1 TUT7 HMGN2 IGF1R RBMX LAMTOR3 LCP2 CD164 POLDIP2 PTPRC FTO SMAD3 HEATR5A CUX1 TRABD ATP10A LGALS1 PRKAG2 ZMYM4 ITGAM CDC26 TBC1D8 CTSB HDAC8 GAR1 TCEA1 NUDT2 THADA CALM2 PLCG2 ARHGAP17 WBP2 FKBP15 MYOF SPCS2 RPL9 GLG1 H4C8 UQCRFS1 TP53 NFKB1 PDIA6 TLE4 TTYH2 KIDINS220 CCNY PROSER3 NSD1 TMEM242 PER2 MT-CYB MRPL34 RPL18A ECPAS TNFAIP8 RPS6KA3 TUBB3 PSMD4 RNF187 FARS2 ASCC3 MCRS1 ZDHHC14 UPP1 UBQLN1 SDF2 PTRH2 LGALS3 RAB8A NUBP2 ATP8A1 CHAC2 MS4A4A MKI67 ARF4 MX2 ADAM32 DAB2 MCTP2 ASH1L RNASE4 RPS24 NR4A1 DHRS7B NDUFS7 ELOF1 RAB31 QSER1 CA5B LIPA TEX261 CD163 ETFRF1 IL17RA CFP UCP2 CCT8 CWC27 TESK2 FGD2 ATP1A1 SSBP2 CETN2 CSNK2A2 SLC10A1 MYADM RNF217 PFKL GAS7 BRWD3 AKAP13 MARCKS PLXND1 NAA20 RAB27A PHC3 TRUB2 NSA2 CACNA1I DUT PECAM1 FOXP1 EHBP1L1 CNP PIK3CB SMIM11 EIF2S1 MED13 CD82 TMED5 EMB INO80 TEP1 ALPL MTFR1L SH3BP5 SGK3 LRCH1 ARHGAP12 MAPK3 COX14 MCL1 CRISPLD2 FN1 GIPC1 PI4KA REPS1 VIM CARHSP1 SELL COX7B YAF2 CTSF CSE1L BRD7 EHBP1 PSMA5 AGPAT2 ENTPD1 FOS ATP6V0E1 PAIP2 NUCKS1 MRPL40 SPIDR TMEM38B MEFV DERL1 ARHGEF19 TMED9 COX6B1 ATP5MC3 QTMAN HSPA5 GSAP RNF31 LMO2 HTATIP2 SSBP4 ARMC10 S100A10 SUB1 ABHD6 ARL2 UBALD2 IKZF1 SLX4IP SSRP1 NDUFB2 MCU RING1 RNF166 C1QBP DLD MEMO1 KIF13B STK10 TNFSF12 ERBIN FMNL2 UQCR11 NUDT9 BTBD1 ZFP36L1 PARP9 RAF1 TPPP3 PHIP RND3 VAT1 UBE2L6 COA6 CASC3 TOM1L2 SMIM18 GAB1 TRAPPC6A SEC11A LAPTM5 PTEN WASF2 PTCD3 KDM2B NINJ1 IDH2 PRKAR1A CDK6 CTNNBIP1 TLN1 XRN2 DTX3L SLC66A3 SRRM2 RBM44 TLR4 CCT5 TALDO1 SAMSN1 PPP1R11 FYRD1 MIB1 DPP7 MYO1F SFXN1 MAT2A TBCB DSE TMCO1 FKBP3 STK17B DAZAP1 DRAM2 ARHGAP15 EXOC6 DHRS7 TOMM5 MPP1 ZNF207 ZNF358 RPL32 TXNDC16 EEF2K STON2 TMEM135 ANKRD31 PHB1 LMNA CASK ATP5F1C PFKFB4 NDUFA9 KAT2B ADD3 MAP3K1 LIMK2 GPATCH8 RPS15 NCBP2 UBE2L3 AIF1 NFE2 IQGAP1 NEDD9 ZSWIM4 VPS54 KLHL18 METTL23 STMN1 MTM1 LDLRAD3 CLEC4E SDCBP GLIPR2 LRRC59 MRPL57 GLO1 GSPT1 PUM2 FZD4 PLCB1 AFTPH AFF1 PPM1B SMARCC1 MRPL35 PRKAB1 LACTB GPATCH2 TBL1XR1 RAB5IF FCER1G TIMM13 CRKL TIMM50 GOLGA4 IVNS1ABP LAP3 FMO5 CYB561D2 DIP2B RPS27 MAN2A1 GOLT1B LDLR PTBP3 SRPK2 P4HA1 MANBAL ATXN7 UHRF2 MARVELD1 IAH1 TXNDC5 MFAP1 PCNP NXT1 HYPK ZNF706 CFD MTDH CYLD LCN2 CCS HNRNPK OCIAD2 BANF1 HPS5 CDC123 USP25 PLD3 NCKIPSD PEX19 HLA-DMA ARID5B CDK4 PDZD8 COX8A AFG3L2 IL1RN MRPL27 P2RY1 MRPL9 SENP6 VAMP3 GRB14 TPM3 MECP2 ID1 IFT27 IGSF6 CDC42SE1 TMEM128 BAK1 PRDX6 ATF3 SUCLG2 PCNA ELF1 TOR1A GPCPD1 MSR1 APRT TIFAB TMEM51 GLMP TRPM2 TBC1D23 HIPK1 CYP51A1 ABL2 NEK2 FNDC3B DAPK1 HPCAL1 KREMEN1 RPL30 VPS41 TAF11 DDX60 ATG7 FGFR1OP2 TFG PTPN12 LSM7 IQGAP2 SNRPD3 DYM SEC61B HIGD2A ST6GAL1 TPT1 NLRP3 ST8SIA4 PLBD2 VPS13B STK38 ERBB4 MBNL1 TMEM170B MRGBP LDLRAD4 SPI1 CFL1 DUSP1 RPL21 COA3 RNF7 NDUFS5 TANC1 ARL5A RNF19B TMEM9B MAN1A2 MRPL55 NDUFB9 EIF3B BAG1 SMNDC1 DNAJC5 RUBCN YRDC APOBEC1 MYCBP2 ACTR3 HIVEP1 SC5D RPS4X PARVG METRNL MAP3K3 CCDC88A IL1B PHPT1 MRPL28 TIMM8B FBXO6 CANX SIK1 ANO6 NUDT8 PRKD3 BLTP1 HLA-DQB1 RPP25L MYO18A CHRNA7 PSMC1 WWOX HTT ORC2 LYST SENP7 TBC1D12 LLPH AHR SEMA4D USP45 ZDHHC17 EPSTI1 PRTN3 RNGTT TAGAP TMEM69 TMBIM4 NSFL1C RASA1 NRROS COX5A ARF1 HERC6 JUN RPL17-C18orf32 EML3 SRSF3 TANK PTP4A2 DDOST RPS7 JCHAIN RNASEH2C MRPL14 CYBB RALGAPA1 POLR2L VASP HMGCR CYFIP1 NRG2 WLS PTTG1 DMXL1 UVRAG CD47 CDK9 KMT5B TMEM59 CREG1 LMAN2 BCAS3 THEM6 TAB2 UBE2B CYB5R1 ERI3 ARHGEF6 CREB1 CHMP2A SARAF GRB2 TREX1 WDR26 TMEM223 WASHC4 CNDP2 CTSA MRPL1 NAMPT RMI2 PRKCB COTL1 NPM1 VPS35 CCRL2 ARGLU1 NASP PIK3CA ZMYND11 SEC13 ELP4 UBR1 IFI30 ABR PGLYRP1 DERL2 RPS25 UBL3 FGR MRPL43 LRRC57 BET1 SDF4 ITGA4 EEIG2 IER3 ITGA5 BTAF1 MAN1A1 PDCD2 RBL2 ADGRL2 PLIN2 HYCC2 DUSP7 FLT3 ATG101 MRPS7 CAMP SELENOM YWHAE NUTF2 PAK2 ADAM17 JPT1 MACF1 SLC44A1 LGALS9 CAP1 TXN LACC1 BLOC1S1 AAK1 DLG1 WDR7 DCP1A QKI DYRK1A NSF TMEM258 RPS10 SETD5 SYK TMEM33 SPPL2A BOD1L1 PLSCR1 SLMAP TMX2 DNAJC16 RPL13A PAFAH1B1 STIM2 COQ5 PLEKHM2 NUDT21 PPP3CA RESF1 LAGE3 ESYT2 TNIP1 FKBP9 LONP1 CRIP1 RAB11A EXT1 KCNE3 LRRC8D BLTP2 GNG10 RPL27A STRAP CSGALNACT2 ARL1 CBLB ECHS1 PPM1G CSNK1G3 GLRX3 ABCA1 MESD LUC7L GNG4 ELMO2 LAMP2 IRF5 CBL MESP1 PRCP SIAH2 ATP2B4 CYTH4 GSK3B SIK3 RPS3 BAX VDAC2 PLOD1 BIN2 RNF149 KRCC1 SLC25A20 SIL1 ATP6V1A ATF6 LPIN2 ZNRF1 HNRNPA1 RBP4 UBE2M SMPDL3A SUPT4H1 MT-CO3 RPS15A CTSV IFI35 EIF3D PGR ATP7A EHD1 MNMIP1 SVBP MRPS16 VPS28 PAGR1 SNX24 OS9 RAC2 BCKDHA UROD JARID2 PSMB9 SRA1 PSMA4 ZNFX1 RPS16 LRP1 KIF16B HNRNPC PSMD2 XPO1 IRF9 CD37 PEA15 FTH1 TLR2 ENDOD1 SLC12A6 NKIRAS2 RRP36 JAGN1 SNRPB2 EIF3M PPIA MYL12A SRGAP2 ARID4A RPL34 TMEM167A RAB24 UFM1 PPP1CB UTP23 MMADHC LCORL HNRNPA2B1 NUP210L CAPZB ITGB2 SLC35B1 FAM120B SEL1L3 OSTF1 PSMD13 CELF2 AKR1B1 PMAIP1 ARID3A ATP11C SERP1 CGGBP1 PSAP ARRB1 COX7A2 TNFRSF1B PDCD4 PHTF2 HACD4 SLC49A4 C11orf58 CRIP2 FAM13B SLA CORO1C EXOC6B PIK3AP1 CAVIN3 HSD11B1 UBB EMSY MGST1 RPL7A SRSF9 PICALM XPO6 PLXNC1 ARPC2 IPO7 PUM1 ADGRE1 SLC37A1 PDIA4 AHCY TLK2 PLEKHM3 NAV1 USP32 NLK CUL4B TCF4 ZFR PLEK MAP3K5 EXOC4 LNPEP RPRD1A TMEM164 MRPL15 IMPDH2 TMX4 SMIM7 RHCG ANKRD12 GNGT2 GADD45B INPP5D HDAC4 HNRNPF RIT1 COX7C ABCC1 TASOR2 HSPA8 NOTCH2 MRPL3 ARIH1 SAR1B PIAS1 GINS4 CD14 ZEB2 DGAT1 ARRDC4 CDK2AP2 ELL2 TGFB2 GLRX RBM26 ARFGEF1 FCHO2 TAP2 CHL1 NPTN AAMP FAU ZFP36 PNN LBP TLR1 KIAA0319L ANTXR2 TOMM7 GLUL CSTB OSTC NOD2 ZDHHC21 MYO1E CARF EIF2S2 SAT1 HMGCS1 PFN1 ANP32E KANSL1 PDE4B GNB2 RNF216 CDK19 DOHH PCBD1 ARHGAP18 MORC3 LRP6 PRKAR2B ZNF638 PRRG1 PHF21A MLX CSRP1 ANP32B TEX10 SERTAD1 HAVCR2 TM9SF3 EEA1 RSU1 LRMDA ABRACL SCAMP2 DENND5A VSIR PIGP FANK1 CAST HSBP1 TNFSF13B FOXK1 SMIM12 RASGRP4 PIK3R1 VMA21 COPS9 STRN3 RSRP1 MERTK PTBP2 ITSN2 ARL8B TAP1 ALPK1 TBL1X MRPL41 EEF2 SARNP ZNF511 ACVR2A LDHB ANXA7 PIK3R5 TDRD3 EFHD2 RPL5 ILF2 MCTS1 IDNK APH1A TTC13 TANGO6 TIMP1 BTG1 CLTA ADAM8 ARG1 TTC17 OSBPL8 SMAD1 TMEM86A VCF1 BABAM2 RNF115 TMEM219 IFIT2 RBM47 PLEKHJ1 MACROH2A1 SOS1 SCAF11 ARHGAP26 TUBB4B KIF23 PIN1 STAT1 TMSB10 HNMT SOS2 RASA2 SLAMF9 RIGI IDH3B ITGB7 ATRNL1 FBXL20 GGCT SFRP4 CHIT1 LRPAP1 RASGRP3 EP300 DNAL1 PLEC RBMS1 GNAQ KLF12 SCMH1 AP1S2 C6 COA4 CHD6 PTPRO INTS4 TMEM140 CKAP4 FNDC3A MT-CO2 GPR137C RUNX2 SNRPG ADAMTSL4 LGMN UBA52 CENPX UBE2A PPA1 PPP2R3C SMCHD1 XPO7 B3GALNT1 VMP1 SOD2 BRAF EVI5 C1D RAB2A MAP4K4 POLR2H PEF1 RRAS CD44 BAZ1A CDKAL1 AIM2 BTBD7 TIMP2 TRAPPC1 KLF4 MED22 RGS2 C1orf174 MTPN ATF4 CIITA TMEM11 RPL4 NCOA2 RIPK1 ZBTB7A B9D2 RPN2 ASF1B LEPROT MAPK1 GATAD2B WAPL PYCARD ZC3HAV1 TNFSF10 RASA4 UBE2H CPTP EIF3H CYTIP FCN1 FAM117A LRRC8B SNX2 COX17 CMTM6 HELZ2 ASAP2 ANXA5 SFMBT2 ROCK1 DIP2C NGDN KLF6 PQBP1 CD53 MBLAC1 DUSP5 ATP5F1D SERINC3 KMT2E POP7 PPP2R5E COMTD1 PSMD6 GRPEL1 CPEB4 DYNLL1 PAFAH1B3 RPP30 GLRX5 USP9X SBNO2 CYTH1 CST3 MRPL54 STAG2 SERPINF1 STOML2 QPCT TUBB ITPR2 SGMS1 SLFN13 PPIB TNFAIP2 PPP1CA B2M SLC28A2 GPNMB ANXA2 PLEKHO1 PSMC3 MAP1S CCDC22 INTS5 CKS2 FOSL2 DOK2 TUBB2A MRPL17 SULF2 ATP6V1D LY75 GCLC SLC11A1 RETREG1 MTF1 NEK9 MAPK6 YWHAG PACS1 OXSR1 PDE7B PCF11 CTSS RICTOR FBXL17 WDFY4 SNRPA1 PCNX1 ARVCF YPEL5 PYURF GBP5 RPL18 CYTH3 DGAT2 THBS1 ICAM1 MAT2B SEC24A AGPAT1 ATP5F1E HSPA9 DLGAP5 OASL RAD21 PIGT PYCR3 EMC7 INO80C SKA2 FCHSD2 NDUFS3 PRICKLE4 DHX58 UQCRC2 CHMP5 HIP1 TRIT1 MRPL51 PUM3 TMEM87B CYSTM1 TBCA ACTB RPL7 NPC2 RIPOR3 PADI4 ECH1 RPS26 CCDC124 MAPK9 CD81 CNOT7 FKRP ELOVL5 CDC37 TMBIM1 GNPDA1 GLB1 SYNJ1 RNF151 EDEM2 ABI2 CD38 EMILIN2 ADGRG6 PPP4R3B TMEM268 CDYL2 BUD31 DNASE2 GBE1 TTC7A SMG7 SNW1 SNAP29 WDFY3 BRD4 SERF2 SSR3 RPL38 PLBD1 PSMB2 CD74 CRTAP BLVRB GPI GAB2 MX1 DDIT4 ANKIB1 UBN2 XYLT1 MPC2 RMND5A U2AF1 PRDX5 DENND4A EXOC2 CAT ATF7IP CTSD TPP1 TRPM7 MXI1 KGD4 CHSY1 TMEM120A ORAI2 PCYOX1 PIP4K2A GGTA1 ST7 VPS13C CD244 CSF1R OAS2 IFNGR1 CCL8 TMX3 ZDHHC3 MKLN1 SCIMP TBPL1 CREBRF METTL9 EMC6 WEE1 CHRAC1 NDUFA2 COP1 PLEKHB2 TPD52 GNAI3 MAPK13 CRYM EIF2B2 JOSD2 GOLIM4 REV3L PLA2G4A BUB1B FCRL4 PPM1E NIBAN1 MAP3K20 CORO1A RNF130 COX4I1 MRPL22 TBC1D5 DDRGK1 CCT7 SMU1 FABP5 MED21 NCOA5 PCGF5 ACOT13 MRPL44 MTUS1 ATP6V1B2 APOO LPP GLUD1 MIER1 HCK MARK3 CNTRL AKT3 RHBDF2 USP6NL MAP3K2 MRPS26 RTCA ACADM MRPS28 ACAP2 MRPS33 MBTD1 TMCO6 VWA8 PREX1 RPS5 PLIN3 ETV6 SPG11 WDR45 FBXO3 BAG5 CKLF COXFA4 MDH2 CYB5R4 PARK7 SEC61A1 BLVRA SLK NRIP1 MCTP1 SPINT2 ATM TLR7 UBE3A NFIL3 IFRD1 NDUFB7 CSNK1G1 GLRX2 AGO2 HIBCH SEMA4A SUCLG1 ARAP2 KCNN3 RBM8A MAPK14 CMIP HSH2D PGLS MRPL50 LIMD2 SMC4 GNAI2 STUB1 USP3 TTBK2 TXNDC9 SRP14 ABI1 AGAP1 ATRAID VSNL1 RAB20 SLC25A37 SMG1 FGL2 INTS8 LPXN CHST12 NDUFC2 RPL14 HNRNPH1 PPP1R7 PARP8
Column: CTM2-12-e689-s005.xlsx-10b_Hamster-Unnamed_1
Caption: Supporting Information  Click here for additional data file

Genes (51): LYAR HMGA1 ATF3 BATF3 FOS ARID3A PLEK CAMTA1 LYL1 SUB1 HES1 CEBPD ETS2 POU2F2 YBX3 MAFB NR1D1 VDR YBX1 TCF7L2 DNAJC1 HES4 IRF8 SOX4 MXD3 NFE2 SPI1 PREB MIS18BP1 YEATS4 ZBTB38 TCF4 TFDP1 MEF2C ZFHX3 CCDC88A XBP1 IRF5 ID2 HHEX ZNF706 SSRP1 KLF4 ID1 HMGB2 HOPX HMGB1 CEBPA KLF10 PHB1 JUN
Column: CTM2-12-e689-s005.xlsx-10c_Human-Human_Monocytes_linkList_0_01
Caption: Supporting Information  Click here for additional data file

Genes (904): HVCN1 ENO1 MRPL21 KLF4 PSMB1 NIPSNAP3A HPRT1 PGP CCPG1 PHF19 TUBB MTSS1 ROMO1 NAMPT TMEM59 SNU13 PPIA CLEC7A DDOST COX6C HSP90B1 BSG COXFA4 WDR18 TMEM14C SSR1 UBE2S NDUFC1 ANP32E SEC23B PHB1 CKAP5 NDUFB3 REEP5 ODC1 PSMB7 PRDX6 SYK RPS2 PRDX4 BCCIP HM13 ARL3 HINT1 EIF4EBP1 MGST3 TIMP1 PSMC4 CD36 BCL2A1 CTSC FDPS IMPDH2 NDUFA9 PLXNB2 MRPS26 MRPS18C JAML LSP1 LY86 ACTB CNTLN PSTPIP2 NCOA3 ZFAND6 RPP25L LBR UBL5 PLCG2 CCT2 CCL3 TMED9 CANX CDKN1C NDUFA8 REXO2 CCL5 RPN2 CD83 XRCC6 IGSF6 ATP6V0E1 ECHS1 SSBP1 SLC43A3 SEC14L1 DECR1 SLC25A6 VDAC3 LGALS2 HAVCR2 SRGN NDUFS5 TMEM258 AGPAT2 HDLBP CKS1B BUB3 GNLY CKLF TFDP1 NDUFAF4 EDEM2 RPF2 C5AR2 SLC25A5 CD74 RNF7 ISG20 OSTC CSTB TNF COMMD3 ZNHIT3 CYC1 PYCARD ARPC2 P4HB GAPDH TIMM10 POMP STOML2 HMGB2 RGS18 SNRPC RPL36AL BCAT1 PDIA4 PSMB6 BLCAP TXN2 PDCD5 GCA TMX1 SPINT2 TNFAIP3 ARFGAP3 PSMG3 RCBTB2 ZNF593 GAPT NDUFS6 EXOSC7 PSMD4 LAT2 PMVK HSPA9 SERPINB1 C1QA LYL1 LRRK2 MEF2C RAB32 CSF1R SLC25A3 TMED10 DDX49 RAC2 TPRKB PSMA3 SERPINA1 SAR1B IFITM3 APOBEC3G S100A10 IFIT3 MYL6 MS4A1 EIF5A TMEM167A LYPD2 CCT3 RGS2 RPLP1 SRPRA CYB561A3 ARPC5L TOMM22 CCT8 LRRC59 TMEM208 LSM3 FGFBP2 GRN RBBP8 MYOF ANXA2 SHMT2 POLE4 PTMA SSR2 COX5A EBNA1BP2 EXOSC8 HMGN3 HSPD1 ATP6V0B SRP72 CYBB SNRPB2 TRAM1 SLC11A1 NDUFV2 VCP ECH1 VBP1 GOLIM4 SRSF9 HSPA8 TRAPPC3 PSMD2 SOX4 HLA-DQB1 PGK1 MT-ATP6 NDUFA12 DUSP12 RNF144B CD79B ALDH2 ARHGAP21 CDH23 NDUFAB1 HNRNPA2B1 PPA1 B4GALT3 GOLGB1 SERP1 CPPED1 LSM5 CCS GADD45GIP1 SEC11C LPCAT2 ZCRB1 ALDOA PFN1 VKORC1 MRPS11 SEC13 ZBTB38 NPM1 NCF2 LMAN2 RRBP1 CPVL PRDX2 UBE2J1 TMEM179B CHCHD1 LAMTOR1 CHST15 MPC1 MMADHC ZFHX3 CEBPD CTSH SPTSSA PSMB8 TXNDC12 EIF3I HLA-DRB1 BRI3BP NASP TALDO1 LMO2 LYST MT-ND4L CLPTM1L BOLA3 AP1S2 ARPC5 DUSP22 MARCKS NDUFA6 DCPS TCF4 DERL1 S100A9 IFT25 MTDH MRPL16 CHCHD2 SEL1L NDUFB6 ARF4 DUSP2 BCKDK HNRNPAB MRPS23 PTGIR CSTA JUN FKBP2 HLA-DMB MTCH2 DNPH1 XRCC5 PPP1R7 MDH1 MRPL52 SERBP1 LYN ERP29 ACO2 TIMM8B TYMP DAD1 P2RX1 C5AR1 GPR183 CST3 HERPUD1 MIF POLR2L PCMT1 NFE2 CHCHD10 RNASEH2C LYAR PDIA6 CCT6A ZMPSTE24 CFL1 TMSB10 ITGA4 SMC1A AIF1 FCGR3A SNRPG PLAUR SMC2 PSMD8 SNRPB TXNL4A NDUFB10 PDHA1 CALM2 AP2S1 RPA3 DNAJB9 CDK4 SURF4 ATF3 TPI1 TRADD COTL1 ACTG1 GMPPA TOP1 MT-ATP8 SNX3 TMSB4X CD79A YBX3 CACYBP PHC2 NKG7 RUVBL2 TIMM17A MT-ND1 LYZ GSN HMGA1 HES1 TXNDC17 S100A6 CLEC4A LY96 S100A4 HMGB1 SNRPD2 AKR7A2 TXNDC11 ARPC1B PPP4C LIMS1 EVI5 PSMA4 PEBP1 SERF2 SLC1A5 NR1D1 DOK2 DNAJC3 GZMA PPBP ABT1 YBX1 ABCC3 ATP1B3 TPM4 PA2G4 NTHL1 C1QBP EIF6 COA3 SSRP1 NDUFS3 MRPL40 ORAI2 NME1 EMC7 ATP6AP1 MAFB MRPS7 LRPAP1 COX8A NUCB2 NPC2 TSG101 YEATS4 GLA TNFRSF1B FUNDC2 TAP1 SNRPD3 TMBIM6 PLIN2 GPX1 SESN3 ADGRE2 ID1 NDUFA2 TTN EMC6 RPL22L1 TMEM205 LMO4 COPS3 CEBPA ITGAX CYBA PRDX5 STIP1 NDUFS7 SLBP ECI1 HLA-DRA RAB8A PSMB2 RANBP1 BATF3 SPCS3 PREB CCT7 PDXK TRMT112 TOPBP1 CD300E WDR83OS SEC61G MPG TMED2 ALOX5 MRPL51 PSMG2 PUF60 SULF2 SNRPE RHOB VOPP1 EAF2 DYNLL1 SGK1 FH MED8 PF4 ENTPD1 ALKBH3 SLC39A7 TNFSF13B KYNU TXN ANAPC11 DUSP6 TRIO IPO5 BCL2L11 RHOQ OST4 ISCU LRRC25 PCNA MT2A POLR2H CD86 MT-CYB SHTN1 S100A11 ETS2 EMC4 RETN DDX39A DNAJC1 FGL2 ARID3A FUCA2 TXNDC15 DCTPP1 TUBA1B CORO1C SMC4 PSMG1 TXNDC9 MAGOHB MIS18BP1 SWI5 MYDGF YWHAQ TAGLN2 PLXDC2 ITGAE DBI GALNT1 LAGE3 CARD19 DUT MRPL37 LCP1 NCF1 ZNF706 ADI1 MT-CO2 GYG1 SSR4 AHSA1 POU2F2 MRPL47 CRIP1 CDKN1A FKBP3 FTL HSPA5 EPS8 NUDT2 MCM7 MT-ND5 VPS29 SCIMP CD68 DNAJC15 ETFA FTH1 PDCL3 PNP EDF1 TGFBI SF3B5 IER3IP1 PHACTR1 ALG5 HSPA1A MT-ND3 PSMB5 VDAC2 LDHB PLEK ANXA1 PSMA7 C1D SIVA1 CXCL8 RAB31 MTHFD2 MCTS1 MT-CO3 AK2 CCDC88A TMEM154 UQCRH ARL6IP1 IFI6 ISOC2 UCP2 EIF2S2 PPM1G COX6B1 SNF8 TCF7L2 OAZ1 VDR PDIA3 UQCR10 MSRB2 TMED5 CKB UBB SLC7A7 STX10 PKM HOPX ING2 PILRA CKAP4 PSMD12 SLC31A2 RGS1 MRPS34 UTP14A IER3 FBP1 IRF8 RPN1 HLA-DMA HMGN2 CDK2AP2 FPR1 RPS27L NDUFB4 CCDC50 CLTA CFD VDAC1 GLRX5 CAMTA1 MRPL12 SLC52A2 DEF8 SWAP70 KDELR2 KCNE3 CORO1A HLA-DRB5 MRPL17 DNAJB11 NUDT5 GTF3C6 ZCCHC9 PGAM1 NUDT1 HLA-DPA1 CDC26 CHST7 HINT2 SNRPD1 MRPS16 SRI COX7B SPCS1 GSPT1 COX6A1 LAP3 ORAI3 MPEG1 CTSS HLA-DQA1 LILRB2 NOP10 SRP54 MDH2 CSF2RB ID2 ATP6V0D1 CLINT1 CPSF2 GSTO1 FDX1 HCK MRPL48 MGAT1 GLRX DMXL2 MRPL18 PARP1 CCT5 PSMB3 SND1 GSTP1 PSMD1 SDF2L1 MNDA ATP6V1F ARF1 KDELR1 SNRPF ANXA4 MRPL34 TIMM23 DST FOS TESC YWHAE SPCS2 VIM TCP1 G0S2 RPL15 NDUFB8 ITGB1 COPE LST1 LSM2 ILF2 ERP44 PSMA5 MS4A6A SLAMF7 MRPS12 PRDX1 SFXN5 LGALS3 NDUFA1 PRELID1 SLIRP GZMB ANXA5 AURKAIP1 COMT CFP PSMA2 LDHA BANF1 SMCO4 HHEX PSMB4 COPZ1 HDAC9 CDC123 RPS19BP1 SMIM14 NKIRAS2 MRPL24 MRPL27 PDHB NUDT16 BLVRA MPP1 PRDX3 FCN1 SCARB2 MRPS6 PIGF SF3B6 TUBA4A AHCY RBX1 MRPL22 SLC3A2 LSM4 ICAM4 SEC61B TNFSF10 KIF22 NAGK BIN3 RNF130 TMEM147 GZMH SAT1 TNFAIP2 NUDT21 TUFM NANS ATOX1 HMOX1 RPL26L1 PECAM1 GBP1 PMAIP1 GPN3 YWHAH MT-ND4 SDF4 HYCC1 SDHB GNG5 SEC61A1 TRIB1 SSR3 PPIF HSPE1 COX7A2 EIF3M TM9SF2 NDUFA11 UFM1 UQCRQ DDT SSNA1 SS18L2 IRF5 CRELD2 S100A8 AIFM1 UBE2N MRPL15 MS4A7 CLIC1 SCO2 RTN3 POLR2E FCGRT RPLP0 USP1 ISG15 CD82 COX5B NAA38 PSME2 PSMC3 ACAA2 ATRAID TIMM50 XBP1 SEC11A AKR1A1 SOD2 IFIT2 CLEC12A NDUFAF3 GHITM NDUFC2 EIF4A3 DTYMK COX17 PRMT1 KCNK6 PSAP PAK1 EIF2S1 OAS1 SRD5A3 KCTD12 HES4 MT-ND2 MX1 UQCRFS1 TMPO ADK PIGBOS1 RER1 ANP32A ADRM1 UQCRC2 COPB2 RAN MLEC SDHD PRADC1 KLRB1 PARK7 CSF3R CYCS HSD17B10 PTGES3 FBXL15 TUBA1C NHP2 DOCK5 CCDC47 IDH2 MRPL11 ERLEC1 SNX5 NRGN MRPL20 SRP9 SYNGR2 TYROBP CAPG PBDC1 HDGF PHPT1 ABRACL ACP1 TIMM13 PSMD10 UBE2L3 MT-CO1 RABAC1 SCRN1 MRPL57 RGL4 ERH FKBP1A YIF1A MCM5 FCER1G PPIB HLA-DPB1 ORMDL2 NPL LGALS1 PSMD7 IRAK3 CYB5D2 SUB1 SPI1 TMT1A MFF GALNT2 KLF10 ACAT1 MTX1 MXD3 KGD4 HNRNPC CALR PSMC2 TWF2 OTUD1 MGLL TUBB4B
Column: CTM2-12-e689-s005.xlsx-10c_Human-Unnamed_1
Caption: Supporting Information  Click here for additional data file

Genes (252): GATAD2B NR1H2 EGR1 HBP1 TCF25 HMGB2 KLF13 ZNF146 PRDM2 SMARCE1 REST HIF1A TCF12 SON KLF11 SATB1 ZNF445 RERE MBD1 IRF3 SFPQ SPI1 MBD3 BCLAF1 HMGXB4 NSD2 MGA ZNFX1 GPBP1 ATF3 CREM CDC5L HIVEP1 ZBTB43 BAZ2B USF1 AKNA DDIT3 IKZF1 NFRKB TADA2B SREBF2 ZNF335 RUNX3 DNAJC2 ZNF326 ZNF207 DMTF1 MYSM1 PIAS1 ARID1A REL ZNF22 RFXANK ZFP36L2 TMF1 TCF3 BMAL1 UBTF YBX3 CEBPZ ZNF518B NFIL3 NFE2L1 ZBED1 RUNX1 LITAF HES1 TSC22D3 STAT3 YY1 NR4A3 ZFP30 THYN1 ZNF143 UBP1 E2F4 ZEB2 ZNF394 FOXP1 TOX4 JARID2 JUNB ZNF267 ADNP LCOR RELA ZNF800 USF2 SRF ZFP36L1 ETS2 HHEX NCOR1 MLX ID2 ATF2 IRF1 MEF2C TRERF1 ZNF217 PURA NR4A1 SP3 GTF3A KLF10 TFEB MLLT10 BATF3 CCDC88A REPIN1 TSC22D4 CTCF KLF3 MIS18BP1 TCF4 ZNF384 SMARCC1 ZNF236 ZNF430 MTF1 MEF2A NR4A2 SMARCC2 KLF4 CREB1 RCOR1 ZNF711 NME2 MAFF GON4L BHLHE40 IRF5 AHCTF1 KLF6 ZNF92 ZNF407 LRRFIP2 VEZF1 IRF8 ZNF581 BCL6 FOSL2 BAZ2A ZNF518A TET2 MIDEAS MEF2D LYAR ZFHX3 TAX1BP1 ELK4 ZNF350 ZBED5 TFCP2 YBX1 NFAT5 ZNF644 MAFG FOXO1 ZNF148 NFKB1 TFDP2 LRRFIP1 NFYC IRF7 SP110 MAF1 FOS ZNF410 ARID4A RREB1 DNAJC1 ZNF292 MAX ARID2 BCL11A MIER1 NR3C1 NR1D2 BBX STAT2 ZNF24 RBPJ ZNF44 POU2F2 KMT2C CSDE1 SSRP1 ZNF318 CREBRF STAT5A ZNF281 AEBP2 ETV3 TFE3 ZNF257 IRF4 ETV6 PLEK ATF6 ATF1 NCOA1 TCF7L2 FOXO3 STAT6 BACH1 IRF9 ZHX1 ARID5B AFF4 RLF AHRR MBD2 ELF1 SUB1 FLI1 E4F1 RARA FOXN2 NCOR2 ZNF160 AFF1 FOSB STAT1 ZNF652 SP100 TRPS1 ZNF506 ZNF609 CBFB L3MBTL3 EGR2 ZNF770 HIVEP2 ELF4 PBRM1 ETS1 ZBTB18 PBX2 IRF2 ZBTB1 ARID4B RCOR3 ZBTB10 HSF1 GTF2I ZNF263 NFE2L2 FOXJ3 ELF2 TTF1
Column: CTM2-12-e689-s005.xlsx-10d_Monkey-Monkey_Monocytes_linkList_0_01
Caption: Supporting Information  Click here for additional data file

Genes (252): PURB NCOR1 ZNF277 ZNF326 HES1 SSRP1 ZKSCAN3 HMGB1 STAT3 CDC5L MAX ID1 MYC YBX3 STAT1 HIF1A RARA GABPB2 NR3C1 ZNF217 NCOR2 RXRA NR1H2 TOX4 RLF ZNF467 IRF3 ATF1 CAMTA1 SP140 ATF6B FOXO1 ID2 ZNF121 FOSL2 SON NFIC CEBPZ BAZ2A GPBP1 FOXN3 CIZ1 STAT5B TSC22D3 XBP1 IRF5 KLF9 LRRFIP2 PLEK E2F4 MTA3 CREB3 TP53 CEBPB NCOA1 MLX XPA ARID1A THAP7 KLF3 CTCF ZNF655 REL IKZF1 GATA6 TRPS1 LYL1 TCF7L2 ZNF672 GATAD2A ZNF706 MBD2 ZNF644 MAFB BCLAF1 ZNF292 SPI1 IRF7 PURA LITAF MAZ PIAS4 NFIX AKNA BAZ2B CENPA ZNF639 MBD1 RREB1 ZFP36L1 LRRFIP1 CIC SP3 USF2 ZNF322 NFATC3 KMT2C CNBP ZFP91 ZNF622 MIER1 ID3 TCF12 AFF4 ATF4 PBX1 ATF3 SFPQ GTF2I FOXN2 CUX1 NR4A1 TULP4 TFAM FOS TCF3 KLF13 SMARCC2 TCF4 E2F2 TFDP2 THYN1 MAF1 CENPX CEBPD RARG BATF3 ATF6 ZNF207 YBX1 MAF ZNF148 MEF2A STAT6 MGA SMARCC1 MTF1 IRF9 GON4L MYSM1 HES6 DNAJC2 MEF2D YEATS4 ZEB2 THAP11 IRF2 RUNX3 MECP2 ARID4B ELF4 UBTF ZNF414 HLX RXRB ZMIZ1 HMGB2 SP1 KLF2 PHB1 RUNX1 MBD3 SMARCE1 ZNFX1 DNAJC1 ATF7 KLF6 ELK4 ELK3 TFE3 CBFB CCDC88A GTF3A RBCK1 CSDE1 BHLHE40 CARHSP1 BACH1 MXD4 TSC22D4 ZBTB7A ZNF511 SUB1 POU2F2 IRF8 NFE2 NFE2L1 ETV1 VEZF1 ZHX1 LYAR FLI1 MAFG FOXO3 TAX1BP1 TCF25 MLXIPL GATAD1 JUNB SREBF2 NFAT5 PIAS1 USF1 MEF2C BBX ZMIZ2 PREB ARID4A UBP1 SMAD4 BATF PBRM1 JUND HBP1 KLF4 TMF1 CEBPA CREB1 RELA MLLT10 KLF7 FOXP1 NFYB YY1 MXI1 ELF2 REST HHEX CLOCK NFIA NFE2L2 NFKB1 ZFP36L2 ZBTB20 JUN GATAD2B HMG20B ZBTB7B SP110 CEBPG ELF1 RBPJ GPBP1L1 ARID5B ZFHX3 MTA2 THAP3 RERE KLF10 JARID2 TSC22D1 GLMP
Column: CTM2-12-e689-s005.xlsx-10e_Mouse-Mouse_Monocytes_linkList_0_01
Caption: Supporting Information  Click here for additional data file

Genes (180): ZNF292 PIAS1 RCOR1 NCOR2 ZNF326 KLF2 TSC22D1 ZNF639 JARID2 ETV7 RXRA ZNF148 CCDC88A SFPQ SMARCE1 RCOR3 HMGB3 ZNF318 LRRFIP1 AFF4 SMAD1 MIER1 MEF2A RUNX1 ARID1A CASZ1 STAT1 ELF1 CAMTA1 DNAJC1 ZFX EGR1 MITF BACH1 UBP1 ARID5B REST LRRFIP2 ARNT ELF2 HIF1A PAXBP1 ZNF644 NFIL3 SPI1 TET2 MXD4 SMAD4 MLXIP CARHSP1 GPBP1L1 ATF4 ZEB2 BMAL2 RFXANK ZNF711 ZBTB41 HMGB1 VEZF1 JUN ETV6 PBRM1 FLI1 MAFK MEF2C CNBP TAX1BP1 TRERF1 PBX1 CSRNP1 ZNF706 YBX1 NR1D2 MLLT10 AKNA NFKB1 ZNF76 ZNF280D SSRP1 ZFHX3 ATF6 ARID4A HHEX RLF HIVEP2 TSC22D3 KLF13 BBX TMF1 PLSCR1 ETS2 CREM YY1 ID2 HBP1 XPA MGA NFATC3 ZNF831 ZBTB38 YBX3 NR2C2 SREBF1 ARID2 HMGB2 NFE2L1 ZNF217 HMG20B GZF1 CSDE1 ZNF207 MYSM1 ZEB1 DMTF1 NFKB2 MAFF SMARCC1 HMGXB4 BAZ2B CTCF PRDM15 IRF1 ZBTB33 ZBTB21 MAFB BCL6 CDC5L SMAD2 E2F6 CAPN15 CEBPA L3MBTL3 IKZF1 ATF3 XBP1 KLF6 GATA2 ZNF622 GPBP1 CREB3 PHB1 SP3 BCLAF1 CBFB ADNP ZHX1 LCORL ZFPM1 FOXK2 CUX1 ETS1 TEF HES4 IRF2 KMT2C ARID1B ZFP36L1 NR4A2 CEBPG MBD3 IRF7 TAL1 ATF2 ARID4B KLF10 ZNF335 ZNFX1 CREBRF FOXN3 FOS NFE2L2 NCOR1 PLEK TCF12 FOXO4 SUB1 ZNF518A SP4 FOXK1 SON
Column: CTM2-12-e689-s005.xlsx-10f_Pigeon-Pigeon_Monocytes_linkList_0_01
Caption: Supporting Information  Click here for additional data file

Genes (303): ZFP36L2 IRF7 PIAS1 TCF12 BAZ2A CEBPA EGR1 IRF8 ELF4 ZNF609 YBX1 NFXL1 ARID2 ATF6 CREB3L2 ZNF217 ATF3 FOSL2 ARID1B ZSCAN20 ZNF689 SETBP1 CREB5 MYEF2 CREBRF XPA ELF1 TMF1 TCF25 ZNF184 NPAS3 STAT4 POU2F2 FOS HSF2 FOXJ2 ZNF18 STAT1 LYAR STAT5A ZNFX1 SUB1 TSC22D3 SMARCAL1 ZNF341 GATAD2B SETDB1 STAT6 ZEB2 RERE ZNF34 VEZF1 IRF5 STAT5B MEF2D MGA ELF2 KLF3 FOXJ3 SMAD7 NFAT5 ZHX1 SMARCE1 NFYC MTF1 ZBTB18 ARID1A ZFP62 AFF2 TOX ZNF148 IKZF2 FOSB TOX4 AFF4 BLZF1 IKZF1 ZNF205 KLF6 SP4 MLLT10 AEBP2 ZNF326 CDC5L THAP5 ZNF398 ZNF281 ZBTB35 BCLAF1 KMT2C ZNF200 ZNF292 CCDC88A CNBP PBRM1 ZNF420 ADNP2 NFIL3 TET2 SMAD4 GTF3A ZBTB44 ZNF827 ZNF704 USF1 ATF1 CEBPG ZBTB40 NR2C1 NFE2L1 NFE2L2 HMBOX1 RORA SREBF2 ZNF207 CSRNP1 NFATC3 SFPQ ARID5B SMAD2 ARID4B E2F2 ETV6 MAFB ZNF48 POU2F1 ETS2 HIVEP3 ZNF740 ZNF212 PARP12 ARID4A TFB1M ZMIZ1 BBX NR1D2 ATF2 KLF8 AFF3 ZNF407 DDIT3 ZNF618 GPBP1L1 SP2 ZBTB48 E2F3 LRRFIP2 RFX7 DACH1 BACH1 ZNF706 ZNF786 NCOR1 KLF12 MEF2A ZNF518B PLAGL2 SETDB2 MBD2 MAX GPBP1 EBF1 REL TULP3 TRPS1 SATB1 NRF1 PLEK JUN HMG20A JARID2 PBX2 ZNF692 ZNF624 GABPB1 ZBTB41 TFEC ZBTB11 MITF MLX FOXN3 JDP2 RBPJ NFKB1 NFYA FOXN2 TAX1BP1 ZBTB1 THYN1 RUNX1 MXD1 ZNF266 NME2 ZNF582 TCF7L1 HIVEP1 TGIF1 KLF10 CREB3 HMGXB3 GABPB2 MYSM1 ZBTB10 MEF2C NR2C2 IKZF3 CEBPB ZBTB8A RREB1 HMGXB4 ZBTB34 YBX3 HIF1A PBX3 THAP1 TFEB REST NR3C1 ZNF358 MXD4 RUNX2 ZNF654 TCF4 NFIA DACH2 NFE2 SRF NR6A1 ZBTB17 NFATC2 TFCP2 ZNF277 RBCK1 SMARCC1 ID1 CREB1 ZNF532 ZNF143 SON ZNF3 ZNF24 PRDM1 ZKSCAN1 ZSCAN25 HMGB1 ZFHX3 DMTF1 KLF7 DNAJC1 CUX1 GATAD2A NFKB2 ARNT THRB NR4A3 CSDE1 SMAD5 PPARD ID2 ZNF384 TFE3 MECP2 PAX5 BCL6 ZBED1 ZNF26 ZNF41 ZNF318 AFF1 MIER1 TCF7L2 RFX3 UBP1 ZBTB25 HBP1 NCOA1 RARA ZNF32 ATMIN NR3C2 NFX1 ZMIZ2 KLF9 FOXO3 L3MBTL3 AHCTF1 ZNF800 ZBTB26 IRF2 RLF TRERF1 FLI1 BAZ2B PPARA STAT3 LITAF SOX5 ZNF296 ZNF410 TSC22D2 UBTF EPAS1 MIDEAS
Column: CTM2-12-e689-s005.xlsx-10g_Rabbit-Rabbit_Monocytes_linkList_0_01
Caption: Supporting Information  Click here for additional data file

Paper: PMC8800483 (part 3 of 12)
